Source: Rummagene, which extracts columns of genes from supplementary tables. Genes are given as human symbols even where the study used another organism, and not in the table's order.

Genes (6): BMPR1A BMPR1B TGFBR2 ACVR1C ACVRL1 ACVR1B
Column: Table_2.docx-1-Unnamed_0
Caption: Click here for additional data file

Genes (24): ACVRL1 BMPR1A TGFBR1 TGFBR3 MSTN BMP3 GDF10 ACVR1C ACVR2A BMPR1B BMP8B GDF15 BMP6 BMP5 BMPR2 BMP2 GDF9 ACVR1 TGFBR2 BMP8A GDF5 GDF11 GREM1 ACVR1B
Column: Table_1.docx-0-Gene_name
Caption: were significantly increased in breast tumours of the TCGA cohort ( Figure 1A , **Supplementary Table 1**)  Click here for additional data file

Genes (19): GDF7 GDF2 GDF6 GDF10 BMP4 BMP8A GDF1 GDF11 GDF3 BMP3 BMP5 BMP15 GDF15 GDF5 BMP7 BMP8B BMP6 BMP2 BMP10
Column: Table_3.docx-0-Gene_Median_cutoff
Caption: Click here for additional data file

Genes (12): BMPR1B ACVR2B ACVR1C TGFBR2 ACVRL1 BMPR1A TGFBR3 TGFBR1 ACVR2A ACVR1B BMPR2 ACVR1
Column: Table_3.docx-1-Gene_Median_cutoff
Caption: Click here for additional data file

Genes (8): SMAD1 SMAD5 SMAD7 SMAD6 SMAD9 SMAD4 SMAD3 SMAD2
Column: Table_3.docx-2-Unnamed_0
Caption: Click here for additional data file

Paper: PMC10272747
